Paper: PMC11799127
Source: Rummagene, which extracts columns of genes from supplementary tables. Genes are given as human symbols even where the study used another organism, and not in the table's order.

Column: 10654_2024_1187_MOESM2_ESM.xlsx-S1_CurrSmk_to_DNAm_g1-UCSC_RefGene_Name; 10654_2024_1187_MOESM2_ESM.xlsx-S2_CurrSmk_to_DNAm_Reverse_g2-UCSC_RefGene_Name
Genes (189): ACAA2 ACKR3 ADCY7 ADCY9 ADORA2B ADRA2A AHRR ANKK1 ANKRD33B ANPEP ANXA4 ARHGAP20 ARID5B ARPC1B ASAP1 ATP8A2 ATP9A BHLHE23 BIRC6 C5AR2 CACNA2D4 CAPN15 CCDC88C CCR8 CD52 CD80 CEBPE CELF1 CNTNAP2 CPAMD8 DAB1 DCPS DDR1 DENND3 DESI2 DIPK1A DMRT1 DTHD1 DYNC2I1 EDEM1 EEIG1 ELL3 ETS2 ETV6 EVC EVPL EXOC2 EXOC3 EXT1 FBRSL1 FBXL18 FGF2 FLRT2 FRMD4A FSIP1 GALNT2 GLIS1 GNAI1 GNG12 GNG7 GPR68 HAPLN3 HDAC4 HEXD HK3 HOXA2 HOXA6 HOXA7 HOXB3 ID3 IGF1R IL18RAP ITGA2B JAML JARID2 JMJD8 KCNJ12 KLF2 KLHDC7B KLRB1 KRT8 LCP2 LDLRAP1 LINGO3 LNX2 MAML2 MANF MARCHF4 MAS1L MTARC2 MTSS1 MTSS2 MTURN MYH10 MYO1G NEDD9 NEURL1B NFE2L3 NFKBIA NFKBIE NLRC5 NOL7 NOTCH1 NPPA NR2F6 NTMT2 PARD3 PCGF3 PCNX2 PDE7B PDGFRB PDZD2 PER1 PGLYRP2 PITPNA PLEKHA6 PLEKHF1 POLRMT POU2AF1 PPM1F PPP1R15A PRAM1 PRSS23 PSMA7 PTGDR PTK6 RAD52 RAPGEF2 RBM26 RCOR1 RGS10 RHBDL3 RHOG RILPL1 RNASET2 RPS18 RPS6 S100B SCN7A SEMA3C SEMA3F SERINC5 SFSWAP SGIP1 SIN3B SKI SLC20A1 SLC24A3 SLC25A42 SLC39A1 SMIM7 SMPD3 SNED1 SOCS3 SPG7 SPON1 SPR SPSB1 STAT4 STK25 TAF10 TBC1D16 TBC1D4 TCEA3 TNF TNFRSF1B TNRC18 TOLLIP TP53I13 TPCN2 TPST1 TPST2 TRAM2 TRIO TTC7A UXS1 VARS1 ZBTB45 ZBTB46 ZC3H12A ZC3H12D ZC3H3 ZFPM1 ZFYVE21 ZMIZ1 ZNF354B ZNF362 ZNF385D ZNF7

Column: 10654_2024_1187_MOESM2_ESM.xlsx-S1_CurrSmk_to_DNAm_g1-NearestGene; 10654_2024_1187_MOESM2_ESM.xlsx-S2_CurrSmk_to_DNAm_Reverse_g2-NearestGene
Genes (380): ABLIM1 ACKR3 ACTN1 ADAM8 ADCY7 ADCY9 ADK ADO ADORA2B ADRA2A AHRR AKT1 ALKAL2 ALPG ANK3 ANKK1 ANKRD33B ANPEP ANXA4 ARAP3 ARFRP1 ARHGAP20 ARID5B ARL4C ARPC1A ASAP1 ATP8A2 ATP9A AVPR1B AZIN1 BAK1 BHLHE23 BIRC6 BLCAP C4BPB C5AR2 CACNA1C CACNA2D4 CAPN15 CARD11 CBFA2T3 CCDC88C CCM2 CCNE1 CCR8 CD52 CD80 CD82 CD9 CD96 CDKN1A CDKN2C CEBPE CELF1 CHLSN CHRM2 CLIC4 CNTNAP2 COMMD7 CPAMD8 CREBBP CRTC1 CSNK1G3 CSRP1 CUX1 CXXC5 DAB1 DAD1 DCPS DENND3 DESI2 DIPK1A DMRT1 DMTN DPH5 DTHD1 DYNC2I1 EDARADD EDEM1 EDIL3 EEIG1 EIF4G1 ELL3 ETS2 ETV6 EVC EVPL EXOC2 EXOC3 EXT1 EZR FAM111B FBRS FBRSL1 FBXL18 FBXO5 FGF2 FJX1 FLRT2 FOXJ1 FOXP1 FRMD4A FSIP1 GALNT2 GASK1B GFI1 GLIS1 GNAI1 GNG7 GPR132 GPR68 GPX1 GPX6 GSE1 H3C10 HAPLN3 HDAC4 HEXD HIVEP3 HK1 HK3 HLA-DQA1 HLA-DRB5 HMGA1 HNRNPA1 HNRNPF HOXA2 HOXA7 HOXB3 HYKK ID3 IGF1R IL18RAP IL1R1 IL4R IL6 IMMP2L INTS6 ITGA2B ITGAL ITIH1 ITPK1 JAML JARID2 JMJD8 KAT6A KCNJ12 KCNQ1 KIAA2012 KLF2 KLF6 KLHDC7B KLRB1 KRT8 L3MBTL3 LARP4B LCP2 LDLRAP1 LGALSL LMAN2 LNX2 LRFN3 LRRC32 LRRC8D LUC7L LY86 MAD1L1 MAML2 MANF MAPK7 MAPK8IP3 MAPKBP1 MARCHF4 MCRIP2 METTL9 MGAT4B MIDEAS MNMIP1 MOB2 MPPED2 MRPS34 MS4A3 MSRB3 MTARC2 MTSS1 MTSS2 MTURN MYBBP1A MYH10 MYO1G NAB2 NAV2 NCF4 NCK2 NEDD9 NEMF NEURL1B NEUROG1 NFATC2 NFE2L2 NFE2L3 NFKBIA NFKBIE NLRC5 NOL4L NOTCH1 NOX4 NPM1 NPPA NR1H3 NR2F6 NRG2 NTMT2 PABPC4 PARD3 PATZ1 PCDH9 PCGF3 PCNX2 PDE7B PDGFRB PDZD2 PER1 PGLYRP2 PIK3R1 PIK3R5 PITPNA PLEKHA6 PLEKHF1 PLXNA2 PNMA1 POLR2F POLRMT POMGNT1 POU2AF1 PPM1F PPP1R15A PRAM1 PRDM1 PRDM10 PRDM16 PRG2 PRMT1 PRSS23 PSMA7 PSMB1 PTGDR PTGFRN PTH2R PTK6 PWWP2B QSER1 RAB34 RAD52 RAPGEF2 RARG RASL12 RB1 RBM26 RCN1 RCOR1 RECQL5 RETSAT RGS10 RGS12 RGS13 RHBDL3 RHOG RILPL1 RMI2 RNASET2 RNF182 RNF187 RNF223 RP1 RPL3 RPS6 RPS8 RUNX3 S100B SCN4B SCN7A SCP2 SEMA3C SEMA3F SEMA7A SEPTIN9 SERINC5 SERTAD2 SFSWAP SGCE SGIP1 SH3BP5 SHANK2 SIN3B SIRT2 SIRT5 SKI SLC20A1 SLC24A3 SLC25A42 SLC38A1 SLC39A1 SLC43A3 SLC8A3 SMAD6 SMG6 SMIM7 SMPD3 SNED1 SOCS3 SPG7 SPON1 SPPL2B SPR SPRY4 SPSB1 SSH1 ST6GAL2 STAT4 STK25 STMN3 STX2 TAF10 TBC1D16 TBC1D4 TCEA3 TENT5C TIFAB TMEM178A TMEM184B TMEM51 TMTC4 TNFAIP8 TNFRSF1B TNFRSF8 TNIK TNIP2 TNRC18 TNRC6B TOLLIP TP53I13 TPCN2 TPI1 TPST1 TPST2 TRAF3 TRAM2 TRIM69 TRIO TRIOBP TRMT112 TSTD2 TTC7A TUB UBE2C UXS1 VGLL4 VPS26B WDR1 WNT7A YWHAQ ZBTB16 ZBTB45 ZBTB46 ZC3H12A ZC3H12D ZC3H3 ZDHHC14 ZFHX3 ZFPM1 ZFYVE21 ZMAT4 ZMIZ1 ZNF354B ZNF362 ZNF365 ZNF385D ZNF492 ZNF7

Column: 10654_2024_1187_MOESM2_ESM.xlsx-S3_DNAm_to_CurrSmk_g2-UCSC_RefGene_Name; 10654_2024_1187_MOESM2_ESM.xlsx-S4_DNAm_to_CurrSmk_Reverse_g1-UCSC_RefGene_Name
Genes (25): AHRR ASIC2 BICDL2 CCDC92 CCNI2 CLPTM1L FBRSL1 GNAI1 GNG7 GP5 KCTD10 LASP1 LRP5 OXER1 POU2AF1 PRDM11 PRRT3 SIAH3 SLC15A4 SLC25A42 SRM TMEM52 TP53I13 TRIO ZC3H12D

Column: 10654_2024_1187_MOESM2_ESM.xlsx-S3_DNAm_to_CurrSmk_g2-NearestGene; 10654_2024_1187_MOESM2_ESM.xlsx-S4_DNAm_to_CurrSmk_Reverse_g1-NearestGene; 10654_2024_1187_MOESM2_ESM.xlsx-S10_DNAmToSmk_Metscape_Annot-MyList; 10654_2024_1187_MOESM2_ESM.xlsx-S10_DNAmToSmk_Metscape_Annot-Gene_Symbol
Genes (52): AHRR AKT3 ASIC2 BCAS4 BCL6 CCDC92 CCNI2 CCRL2 CD247 CDKN1A CIDEC CLPTM1L CXXC5 CYP26A1 DNM3 FAM181B FBRSL1 FOXJ1 GNAI1 GNG7 GP5 GSE1 KATNAL1 KCTD10 KIAA2012 KRCC1 LASP1 LRP5 NIBAN2 NME5 OSBPL5 OXER1 PAPSS2 PCCA POU2AF1 PPP2R2B PRDM11 PRDM16 RGS3 SBSN SIAH3 SLC15A4 SLC25A42 SLCO5A1 SRM TMEM52 TP53I13 TRIM69 TRIO VMO1 VPS26B ZC3H12D

Column: 10654_2024_1187_MOESM2_ESM.xlsx-S5_SmkToDNAm_Metscape_Annot-MyList; 10654_2024_1187_MOESM2_ESM.xlsx-S5_SmkToDNAm_Metscape_Annot-Gene_Symbol
Genes (376): ABLIM1 ACKR3 ACTN1 ADAM8 ADCY7 ADCY9 ADK ADO ADORA2B ADRA2A AHRR AKT1 ALKAL2 ALPG ANK3 ANKK1 ANKRD33B ANPEP ANXA4 ARAP3 ARFRP1 ARHGAP20 ARID5B ARL4C ARPC1A ASAP1 ATP8A2 ATP9A AVPR1B AZIN1 BHLHE23 BIRC6 BLCAP C4BPB C5AR2 CACNA1C CACNA2D4 CAPN15 CARD11 CBFA2T3 CCDC88C CCM2 CCNE1 CCR8 CD52 CD80 CD82 CD9 CD96 CDKN1A CDKN2C CEBPE CELF1 CHLSN CHRM2 CLIC4 CNTNAP2 COMMD7 CPAMD8 CREBBP CRTC1 CSNK1G3 CSRP1 CUX1 CXXC5 DAB1 DAD1 DCPS DENND3 DESI2 DIPK1A DMRT1 DMTN DPH5 DTHD1 DYNC2I1 EDARADD EDEM1 EDIL3 EEIG1 EIF4G1 ELL3 ETS2 ETV6 EVC EVPL EXOC2 EXOC3 EXT1 EZR FAM111B FBRS FBRSL1 FBXL18 FBXO5 FGF2 FJX1 FLRT2 FOXJ1 FOXP1 FRMD4A FSIP1 GALNT2 GASK1B GFI1 GLIS1 GNAI1 GNG7 GPR132 GPR68 GPX1 GSE1 H3C10 HAPLN3 HDAC4 HEXD HIVEP3 HK1 HK3 HMGA1 HNRNPA1 HNRNPF HOXA2 HOXA7 HOXB3 HYKK ID3 IGF1R IL18RAP IL1R1 IL4R IL6 IMMP2L INTS6 ITGA2B ITGAL ITIH1 ITPK1 JAML JARID2 JMJD8 KAT6A KCNJ12 KCNQ1 KIAA2012 KLF2 KLF6 KLHDC7B KLRB1 KRT8 L3MBTL3 LARP4B LCP2 LDLRAP1 LGALSL LMAN2 LNX2 LRFN3 LRRC32 LRRC8D LUC7L LY86 MAD1L1 MAML2 MANF MAPK7 MAPK8IP3 MAPKBP1 MARCHF4 MCRIP2 METTL9 MGAT4B MIDEAS MNMIP1 MOB2 MPPED2 MRPS34 MS4A3 MSRB3 MTARC2 MTSS1 MTSS2 MTURN MYBBP1A MYH10 MYO1G NAB2 NAV2 NCF4 NCK2 NEDD9 NEMF NEURL1B NEUROG1 NFATC2 NFE2L2 NFE2L3 NFKBIA NFKBIE NLRC5 NOL4L NOTCH1 NOX4 NPM1 NPPA NR1H3 NR2F6 NRG2 NTMT2 PABPC4 PARD3 PATZ1 PCDH9 PCGF3 PCNX2 PDE7B PDGFRB PDZD2 PER1 PGLYRP2 PIK3R1 PIK3R5 PITPNA PLEKHA6 PLEKHF1 PLXNA2 PNMA1 POLR2F POLRMT POMGNT1 POU2AF1 PPM1F PPP1R15A PRAM1 PRDM1 PRDM10 PRDM16 PRG2 PRMT1 PRSS23 PSMA7 PSMB1 PTGDR PTGFRN PTH2R PTK6 PWWP2B QSER1 RAB34 RAD52 RAPGEF2 RARG RASL12 RB1 RBM26 RCN1 RCOR1 RECQL5 RETSAT RGS10 RGS12 RGS13 RHBDL3 RHOG RILPL1 RMI2 RNASET2 RNF182 RNF187 RNF223 RP1 RPL3 RPS6 RPS8 RUNX3 S100B SCN4B SCN7A SCP2 SEMA3C SEMA3F SEMA7A SEPTIN9 SERINC5 SERTAD2 SFSWAP SGCE SGIP1 SH3BP5 SHANK2 SIN3B SIRT2 SIRT5 SKI SLC20A1 SLC24A3 SLC25A42 SLC38A1 SLC39A1 SLC43A3 SLC8A3 SMAD6 SMG6 SMIM7 SMPD3 SNED1 SOCS3 SPG7 SPON1 SPPL2B SPR SPRY4 SPSB1 SSH1 ST6GAL2 STAT4 STK25 STMN3 STX2 TAF10 TBC1D16 TBC1D4 TCEA3 TENT5C TIFAB TMEM178A TMEM184B TMEM51 TMTC4 TNFAIP8 TNFRSF1B TNFRSF8 TNIK TNIP2 TNRC18 TNRC6B TOLLIP TP53I13 TPCN2 TPI1 TPST1 TPST2 TRAF3 TRAM2 TRIM69 TRIO TRIOBP TRMT112 TSTD2 TTC7A TUB UBE2C UXS1 VGLL4 VPS26B WDR1 WNT7A YWHAQ ZBTB16 ZBTB45 ZBTB46 ZC3H12A ZC3H12D ZC3H3 ZDHHC14 ZFHX3 ZFPM1 ZFYVE21 ZMAT4 ZMIZ1 ZNF354B ZNF362 ZNF365 ZNF385D ZNF492 ZNF7

Column: 10654_2024_1187_MOESM2_ESM.xlsx-S27_FormSmk_to_DNAm_g1-UCSC_RefGene_Name; 10654_2024_1187_MOESM2_ESM.xlsx-S28_FormSmk_to_DNAm_Reverse_g2-UCSC_RefGene_Name
Genes (11): ADRA2A AHRR ATOX1 COLEC12 EEIG1 HSD17B8 KCNJ12 MYO1G PRR15 TP53I13 ZC3H12D

Column: 10654_2024_1187_MOESM2_ESM.xlsx-S27_FormSmk_to_DNAm_g1-NearestGene; 10654_2024_1187_MOESM2_ESM.xlsx-S28_FormSmk_to_DNAm_Reverse_g2-NearestGene
Genes (21): ADRA2A AHRR ALPG ATOX1 AZIN1 BAK1 CDKN2C COLEC12 DPH5 EEIG1 HLA-DRB5 KCNJ12 MFRP MYO1G PRMT1 PRR15 RB1 TMEM51 TP53I13 YWHAQ ZC3H12D
